Gene lists read by software from the paper's tables and supplementary files (Rummagene). Names were converted to human gene symbols, whatever the organism studied; row order is not kept.

Genes (6): C6 PLEKHM1 C3 C5 C2 C4A
Column: v1.xml-Table_1-Printer

Paper: PMC4383100
